Paper: PMC7818192
Source: Rummagene, which extracts columns of genes from supplementary tables. Genes are given as human symbols even where the study used another organism, and not in the table's order.

Column: BJU-127-12-s002.docx-0-Gene
Caption: markers were investigated (Table S1). For BC surveillance, 20 single‐mutation markers were evaluated (Table **S2**)  Table S2. Overview of single‐mutation markers for urine‐based BC surveillance  Click here for additional data file
Genes (20): TSC1 CDKN1A PLEKHS1 KDM6A TP53 CDKN2A ARID1A FGFR3 AKT1 RB1 STAG2 PIK3CA ERBB3 FBXW7 MED12 ERBB2 BRAF EP300 TERT KRAS

Column: BJU-127-12-s001.docx-0-Gene
Caption: 34, 35, 37, 38, 40. For BC detection, 27 single‐mutation markers were investigated (Table **S1**)  Table S1. Overview of single‐mutation markers for urine‐based BC detection  Click here for additional data file
Genes (26): STAG2 KRAS MED12 EP300 TSC1 ARID1A PLEKHS1 KDM6A NF1 RXRA NRAS FGFR1 FBXW7 AKT1 PIK3CA ERBB3 CREBBP RB1 BRAF CDKN2A TERT FGFR3 TP53 ERBB2 HRAS CDKN1A
